Paper: PMC10806268 (part 53 of 167)
Source: Rummagene, which extracts columns of genes from supplementary tables. Genes are given as human symbols even where the study used another organism, and not in the table's order.

Column: mmc5.xlsx-h_all_v2022_1_Hs_symbols-Unnamed_142
Genes (1350): A2M, AATF, ABCA3, ABCC6, ABCC8, ABCG1, ABCG8, ABHD12B, ABHD17C, ABI3BP, ABL1, ACAD9, ACOXL, ACSBG1, ACSL3, ACSM5, ACTB, ACTG1, ACTL6B, ACTN3, ADAM23, ADAMDEC1, ADAMTS16, ADARB2, ADRB1, ADRB2, ADRB3, AFDN, AGAP2, AGAP4, AGO4, AGTPBP1, AIM2, AKAP13, AKAP6, AKIRIN1, AKR1C3, AKT1, ALDH1A2, ALDH1L2, ALDH6A1, ALDOA, ALDOB, ALG8, ALKBH2, ALKBH3, ALOX15, ALOX5, ALS2, AMER1, AMFR, AMH, AMOT, AMOTL1, ANG, ANK2, ANK3, ANKRD13C, ANO6, ANXA2, AP1G1, AP3M1, AP5M1, APEX1, APOA1, APOA4, APOA5, APOB, APOC3, APOE, APOH, AQP1, AR, ARAP1, ARHGAP11A, ARHGAP21, ARHGAP35, ARHGAP42, ARHGAP8, ARHGEF10, ARHGEF15, ARHGEF26, ARHGEF9, ARIH1, ARL10, ARL2, ARPIN, ARV1, ASB15, ASB2, ASB5, ASCL1, ASNS, ATAT1, ATF4, ATF6B, ATG9A, ATP11A, ATP12A, ATP2A3, ATP2B4, ATP5MC2, ATP6V0A2, ATP6V0C, ATP6V1G1, ATP7A, ATP9B, ATR, ATXN7L3, AUTS2, AXL, B3GAT1, B3GNT7, B3GNT8, B4GALNT2, B4GALT5, BABAM1, BACE1, BAD, BAG6, BAIAP2L1, BATF3, BAZ2A, BBS12, BCAS3, BCL2L1, BCR, BDKRB1, BDNF, BECN1, BET1, BGLAP, BID, BIN1, BIRC5, BMAL1, BMP5, BMP7, BMPR2, BRSK2, BTAF1, BTRC, BUB3, C1orf146, CACHD1, CACNA2D3, CACNG8, CACUL1, CADPS2, CALCR, CALD1, CALHM1, CALM2, CALR, CAMK1D, CAMK2D, CAMP, CAND2, CAPN10, CAPN11, CAPN3, CAPZA1, CARTPT, CASQ1, CASR, CATSPER1, CATSPER4, CATSPERE, CAV3, CBARP, CBR1, CBS, CBX2, CBX5, CCDC106, CCL1, CCL11, CCL16, CCL21, CCN2, CCN3, CCN4, CCNF, CCNH, CCNYL1, CCR3, CCR7, CCR9, CCRL2, CCT2, CD163, CD177, CD19, CD209, CD22, CD2AP, CD40, CD55, CD81, CDC20, CDC42, CDC73, CDCA2, CDK1, CDK16, CDK19, CDK2, CDK20, CDK2AP1, CDK5R1, CDK5RAP2, CELF1, CENPE, CENPU, CEP120, CEP126, CEP162, CEP164, CEP19, CEP20, CEP63, CER1, CFAP161, CFAP206, CFC1, CFI, CGB1, CGNL1, CHADL, CHD7, CHEK2, CHMP1A, CHMP1B, CHMP3, CHMP4B, CHMP6, CHMP7, CHRNA9, CHRNB1, CHST10, CHST11, CHST3, CHST8, CHTOP, CIITA, CKLF, CLCN1, CLCN3, CLDN1, CLDN10, CLEC6A, CLIC1, CLTB, CLTRN, CLU, CNKSR2, CNOT1, CNOT3, CNP, CNTF, COA3, COL16A1, COL1A1, COL5A1, COPS5, COX18, CPA3, CPAP, CPHXL2, CPLX4, CPNE3, CPS1, CPSF2, CPSF6, CPT1C, CRB2, CROT, CRYAA, CRYAB, CSE1L, CSF1, CSF2RA, CSH1, CSMD1, CSN2, CSNK1D, CSPG4, CSRP3, CTCFL, CTH, CTR9, CTRB2, CTSK, CTSW, CUBN, CUL7, CX3CR1, CXCL8, CXCR2, CXCR6, CXXC5, CYB5R3, CYBA, CYLC1, CYLC2, CYLD, CYP19A1, CYP1A1, CYP27B1, CYP3A7, CYP4F12, CYP7A1, CYRIB, DAAM1, DAB2IP, DAGLA, DAGLB, DAPK1, DAW1, DAXX, DBH, DBN1, DBNL, DBP, DCAF11, DCBLD2, DCLK2, DCX, DCXR, DDC, DDIAS, DDR2, DDX17, DDX56, DEFA5, DEFB124, DEFB127, DFFB, DGKB, DGKQ, DHFR, DHX36, DICER1, DIO3, DIP2B, DISC1, DLG1, DLG4, DMC1, DMPK, DMTN, DNA2, DNAJC25, DOCK3, DPF3, DPY19L3, DR1, DRD1, DRD2, DRD4, DUSP10, DUSP6, DUSP9, DYNC1H1, DYNC1LI1, DYNC2LI1, DYRK1A, DYRK1B, DYRK2, E2F1, E2F4, ECHDC1, ECHS1, ECT2, EDN2, EEA1, EFNA1, EFNA3, EGF, EGFR, EGR3, EHD2, EIF1B, EIF2A, EIF2AK2, EIF2S1, EIF4A2, ELAC1, ELAPOR1, ELOVL6, ELOVL7, ELP5, EMD, EMP2, ENO2, ENPP1, EPC2, EPDR1, EPG5, EPHA2, EPHA6, EPHA7, EPHB1, EPHB3, EPHB4, ERAP1, ERBB2, ERBB4, EREG, ERRFI1, ESRP2, ETV4, EXD2, EXOC7, EXOSC3, EXOSC8, EXT1, EZH2, F2RL2, FA2H, FABP9, FADD, FAM162A, FAM8A1, FANCA, FARP1, FASTKD2, FBXL5, FBXO31, FBXO44, FBXO7, FCGR2B, FCHO1, FEZF1, FGF1, FGF10, FGF12, FGF13, FGF2, FGF6, FGF8, FGFR1, FGFR3, FGG, FHIP1B, FHL1, FIBIN, FLRT3, FMN2, FMR1, FNDC3A, FNIP1, FOXA2, FOXC2, FOXJ1, FOXK1, FOXK2, FOXO3, FOXP1, FOXP3, FRZB, FSCN1, FURIN, FUT3, FXR1, FXR2, FYN, FZD1, FZD7, GAB1, GABPB1, GALE, GALNT7, GARIN5A, GAS6, GATA1, GATA3, GBA2, GBP7, GCK, GDF5, GDF7, GET4, GGTLC1, GH1, GHR, GHRHR, GHRL, GIGYF2, GIT1, GJA1, GJA5, GLCE, GLI3, GLUD1, GMFB, GNA12, GNAS, GNAT2, GNAT3, GNGT1, GOLGA2, GP1BA, GPC4, GPER1, GPHRA, GPHRB, GPI, GPLD1, GPR183, GPR37L1, GPRASP3, GPX1, GPX2, GPX3, GPX5, GRB10, GRIN1, GRIN2D, GRIN3A, GRM5, GSK3B, GSN, GSPT2, GSTA2, H2AB1, H2AC18, H2AX, H2AZ1, H2BC10, H2BC12, H2BC9, H3C10, H3C11, H3C3, H3C4, H3C6, H3C7, H4C11, H4C14, HAMP, HAO1, HAS3, HAUS8, HBEGF, HCLS1, HDAC3, HDAC6, HDAC7, HDAC8, HES1, HIBCH, HIF1A, HLA-DMA, HLA-DPA1, HLA-DQA1, HLA-DQB2, HLA-DRB3, HLA-F, HLCS, HMGB3, HMGCS2, HMOX1, HNF1B, HNRNPH1, HNRNPK, HNRNPU, HOMER1, HOXA11, HOXD10, HPN, HPS4, HRK, HSD17B10, HSD17B11, HSP90AB1, HSPA1A, HSPA8, HSPD1, HTR3B, HTR4, HYAL2, IBSP, ICAM1, ID2, ID4, IFI16, IFI27, IFNA14, IFNA2, IFNG, IFT172, IFT20, IFT88, IGF1R, IGF2, IGFBP4, IK, IKBKG, IL16, IL18R1, IL1A, IL1B, IL1R2, IL20, IL23R, IL4R, IL6, IMMP2L, ING3, INHBB, INSL3, INTS3, IPO7, IRAK1, IRAK3, IRS2, ISG20, ISL1, ISLR2, ITGA2, ITGA6, ITGA7, ITGAV, ITGB3, ITPKA, ITPKB, JAML, JPH1, JUN, KAT2A, KAT2B, KAT6B, KCNA1, KCNA5, KCNAB2, KCNC1, KCND2, KCND3, KCNG3, KCNIP4, KCNJ3, KCNJ4, KCNK17, KDELR1, KDM2B, KDM4E, KDR, KIF18A, KIF1B, KIF25, KIF26B, KIF3A, KIF5C, KITLG, KLF14, KLF15, KLHL15, KLHL25, KLHL42, KLK3, KLRC2, KNG1, KPNA1, KRT2, KRT31, KRT35, KRT71, KRT80, LARP4B, LASP1, LATS1, LCE3C, LCN1, LDLR, LGALS1, LGALS3, LGALS8, LGMN, LHCGR, LIN28A, LITAF, LMAN1, LMNA, LPAR4, LPIN1, LRATD1, LRFN3, LRG1, LRIG2, LRRC4B, LRRC8C, LRRD1, LRRK2, LRRTM3, LSM14A, LSM7, LUZP1, LUZP4, LYN, MAD2L1, MADD, MAG, MAGED1, MAGI1, MANF, MAP10, MAP1B, MAP2K1, MAP3K3, MAP3K4, MAP4K1, MAP6, MAP6D1, MAPK14, MAPK7, MAPK8, MAPK8IP3, MAPKAPK5, MARCHF7, MARK2, MARS1, MAST1, MAST4, MB, MBL2, MC4R, MCAT, MCM6, MCOLN2, MCPH1, MDFI, MDFIC, MDGA1, MDH2, MED29, MEF2C, MEIOSIN, MEPCE, METTL5, METTL8, MGAT5, MGMT, MIA3, MIB2, MICAL2, MKNK2, MLST8, MMP1, MMP12, MMP19, MNS1, MOB1B, MORN4, MRAS, MRNIP, MSH4, MT1A, MT1M, MTOR, MUC5AC, MUL1, MVP, MYCBP2, MYH14, MYH3, MYH7, MYMK, MYO18A, MYO1H, MYO7A, MYO9A, MYOF, MYOT, NAA35, NANS, NCAPH, NCOR2, NCSTN, NDRG4, NDUFA8, NDUFA9, NDUFB10, NDUFC1, NDUFS4, NDUFV1, NDUFV3, NEDD4, NEFL, NEK8, NEU2, NEU4, NEUROD1, NEUROG1, NFKBIZ, NGF, NHERF1, NIN, NKX3-1, NLE1, NLGN2, NLRP9, NMBR, NMUR2, NOCT, NOD2, NOG, NOS2, NOS3, NOTCH2, NOTCH4, NOXO1, NPAS4, NPM1, NPR2, NPSR1, NPTN, NR1H2, NR2E1, NR4A1, NT5C3B, NT5E, NTF3, NTNG1, NTRK1, NTRK2, NUDT1, NUF2, NUP54, NUP62, NUP93, OCA2, OCIAD1, OR10A5, OR1A2, OR1M1, OR2M3, OR4D5, OR51F2, OR52B2, OR6T1, OR8G1, OR8U1, ORC6, OSBPL7, OSBPL8, OTOP1, OXCT1, P2RX2, P2RX6, P2RX7, P2RY1, P2RY6, P4HA2, PABIR1, PAF1, PARK7, PARP10, PBRM1, PCGF5, PCID2, PCK1, PCK2, PCSK1, PCSK9, PCYT2, PDCD1LG2, PDE2A, PDE8B, PDGFA, PDGFB, PDPK1, PDS5A, PEX11G, PFDN5, PFKL, PGM1, PGP, PHACTR4, PHB2, PHF19, PHF20, PHF6, PIAS4, PIK3C3, PIK3CD, PIP4K2A, PIP5KL1, PIPOX, PISD, PITHD1, PJA2, PKD1L3, PKDCC, PKHD1, PKIB, PLA2G12B, PLAT, PLCB1, PLCG2, PLD1, PLEK, PLK5, PLPP1, PLSCR1, PMFBP1, PNLDC1, PNPLA2, PNPLA8, POLDIP2, POLDIP3, POLE3, POLR2D, POLR3D, POR, POU4F3, PPARG, PPCS, PPFIA2, PPIA, PPM1A, PPM1B, PPM1F, PPP1CC, PPP2CB, PPP2R1A, PPP2R5C, PPP2R5D, PPP3R1, PPP4R3B, PRAP1, PRDM14, PRDM16, PREX1, PRKAR1A, PRKCA, PRKCB, PRKCE, PRKCG, PRKCI, PRKCQ, PRKD1, PRKDC, PRKN, PRLR, PRM3, PROX1, PRPF31, PRPF4, PRRC1, PRSS1, PSD4, PSEN2, PSMA5, PSMA6, PSMA8, PSMB4, PSMC3, PSMD2, PSMD4, PSMD8, PSME3IP1, PSME4, PSMG2, PTEN, PTGER4, PTK2, PTK2B, PTPN1, PTPN11, PTPN2, PTPN22, PTPN6, PTPRC, PTPRN, PUM1, PUM2, PYCARD, RAB14, RAB27A, RAB3A, RAB5A, RAB5B, RAB6A, RAB7B, RABL2A, RABL3, RAC1, RAE1, RAF1, RAN, RANBP17, RAP1GAP2, RASA3, RBFOX2, RBM15, RBMY1B, RBP4, RBX1, RCC2, RELA, RENBP, RGCC, RGS18, RHOA, RHOB, RHOD, RHOJ, RIC1, RIPK1, RMI2, RNASEH2B, RNASEL, RNASET2, RNF157, RNLS, ROBO2, ROCK1, RORC, RPEL1, RPH3A, RPH3AL, RPL26, RPL27, RPP40, RPS14, RPS2, RPS24, RPS25, RPS26, RPS6KA3, RRP36, RTN4R, RUFY3, RUNX2, RUVBL2, RYR1, RYR2, S100A10, SAR1A, SARNP, SBSPON, SCARF1, SCFD1, SCIN, SCPEP1, SDC2, SDC3, SDC4, SDCBP, SDHC, SEC14L1, SEL1L, SELENOS, SEM1, SEMA3F, SEMA4A, SEMA5B, SEMA7A, SEMG1, SERPINA1, SERPINA9, SERPINB6, SERPINB7, SERPINE2, SERPINF2, SESN2, SET, SETD6, SF3A1, SF3B3, SFRP1, SGF29, SGK1, SH2D1A, SH3RF1, SHMT1, SIAH2, SIRT1, SIRT2, SIRT7, SKOR1, SLAMF7, SLC10A6, SLC12A4, SLC17A8, SLC1A3, SLC20A2, SLC22A3, SLC24A5, SLC25A1, SLC25A22, SLC25A4, SLC25A5, SLC25A51, SLC2A4, SLC34A1, SLC35E4, SLC37A1, SLC39A5, SLC41A3, SLC43A1, SLC45A3, SLC4A4, SLC4A7, SLC6A1, SLC6A13, SLC6A18, SLC6A9, SLC7A7, SLC8A3, SLC9A1, SLC9B2, SLIRP, SMAD3, SMAD4, SMARCA4, SMG5, SMNDC1, SMOC2, SMURF1, SNAI1, SNRPD2, SNRPF, SNX20, SNX25, SNX3, SNX9, SOAT2, SOCS6, SOD2, SORL1, SOX15, SOX18, SOX8, SP1, SPACA3, SPATA2, SPECC1L, SPHK1, SPHK2, SPI1, SPICE1, SPNS2, SPTBN4, SQSTM1, SREBF1, SRF, SRI, SSX2IP, ST3GAL2, ST6GALNAC4, ST8SIA2, STAC, STAT1, STAT5B, STAT6, STC1, STC2, STEAP2, STING1, STK11, STK38L, STK4, STN1, STOX1, STRC, STX16, STX3, STX4, STYX, SYNGAP1, SYNGR4, SYNJ1, SYNJ2, SYNJ2BP, SYNM, SYT12, SYT7, SYTL4, SZT2, TAAR8, TACR1, TADA2A, TAF13, TAF9, TAS2R45, TBATA, TBC1D10B, TBC1D21, TBC1D9B, TBCD, TBL2, TBX2, TBX4, TCF7L2, TCTN1, TDRD9, TEAD2, TECTA, TEKT1, TEKT5, TENM3, TENT5D, TESC, TEX19, TEX261, TFAP2B, TFF2, TFPI, TGFB1, TGFB3, TGFBR1, TGFBR3, TGM1, TH, THBS2, TICRR, TIE1, TIRAP, TJP2, TKT, TKTL1, TLE2, TLE5, TLL2, TLR3, TLR9, TMC3, TMEM120B, TMEM176B, TMEM192, TMEM64, TMOD3, TMSB4Y, TNC, TNF, TNFRSF10A, TNFRSF1B, TNFSF13, TNIP3, TNKS, TNKS2, TNN, TNNI1, TNNI3, TNPO1, TNR, TOGARAM1, TOR1A, TP53, TRA2B, TRAF6, TRAPPC1, TREM2, TRIAP1, TRIB3, TRIM46, TRIM68, TRIM77, TRMT10B, TRMT9B, TRPM4, TSC1, TSHZ3, TSKU, TSLIG3A, TSLIG3B, TSPAN33, TTBK2, TTC21B, TTLL7, TUBA3C, TULP1, TUT4, TWF2, TWIST1, TWIST2, TXNDC12, TXNDC2, UBA52, UBB, UBE2J2, UBE2Q1, UBE3A, UBQLN1, UBR2, UBXN2B, UFL1, UGT3A2, ULK2, UMOD, UNC5D, UPB1, UQCRC2, USF2, USH2A, USP17L2, USP47, USP8, USP9Y, VAMP2, VAPA, VDAC1, VEGFA, VEGFC, VEPH1, VPS11, VPS13B, VPS18, VPS26B, VPS36, VPS4B, VPS52, VSIR, WASHC2C, WDSUB1, WEE2, WFDC10B, WFDC13, WNK3, WNT16, WNT2, WNT3A, WNT5A, WNT9B, WRN, WTIP, XRCC1, XRCC5, XXYLT1, YES1, YIPF4, YJEFN3, ZBTB16, ZBTB7C, ZC3H12A, ZDHHC17, ZDHHC9, ZFP36L1, ZIC1, ZNF304, ZNF366, ZNF568, ZNF600, ZNF675, ZNF830, ZP3, ZSCAN29, ZSWIM8

Column: mmc5.xlsx-h_all_v2022_1_Hs_symbols-Unnamed_143
Genes (1347): ABCA1, ABCC11, ABCC8, ABCD2, ABHD1, ABHD4, ABHD5, ABL1, ACBD7, ACKR3, ACOT11, ACSL4, ACTL6A, ACTN3, ACTN4, ACVR2B, ACVRL1, ADAM15, ADAM17, ADAMTS17, ADCYAP1R1, ADGRF1, ADGRL1, ADIPOR2, ADM2, ADNP, ADORA1, ADORA2A, ADPGK, ADRB2, AFM, AGAP3, AGER, AGT, AGTR1, AHI1, AHNAK, AICDA, AIM2, AJAP1, AK3, AKT1, ALDH1A2, ALDH1B1, ALG11, ALOX15, ALOX15B, ALOX5, ALPP, ALS2, AMBP, ANAPC10, ANG, ANGPT1, ANKRD27, ANO1, ANPEP, ANTKMT, AP1S3, AP2A2, APAF1, APLNR, APOA1, APOA4, APOB, APOBEC3G, APOE, APPL1, ARHGEF10, ARHGEF15, ARHGEF28, ARID2, ARID4A, ARIH1, ARL1, ARL2BP, ARL6, ARL6IP1, ARRB1, ARRB2, ARTN, ASB10, ASB11, ASB6, ASCL2, ASCL3, ASS1, ASXL2, ATAD3B, ATF2, ATG13, ATG14, ATP10B, ATP1A1, ATP1B1, ATP2A1, ATP2B1, ATP5F1A, ATP5F1B, ATP5PO, ATP6V1C1, ATP7A, ATP8B4, AVEN, AVP, AVPR1A, B4GALNT1, B4GALT3, B4GALT6, BAG3, BAIAP2L2, BARD1, BARX1, BAZ1A, BCAS2, BCL10, BCL2, BCR, BDKRB2, BDNF, BECN1, BEST3, BHLHA15, BICDL2, BIN1, BIRC2, BLM, BLOC1S1, BLOC1S6, BMP2, BMP6, BMPER, BOD1L1, BPNT2, BRCA1, BRD3, BRD4, BRD7, BRINP1, BRMS1L, BRPF1, BSCL2, BST2, BTBD3, BUD23, C10orf90, C11orf65, C15orf62, C2CD3, C5AR2, CACNG8, CALB1, CALM3, CALR3, CAMK2A, CAMSAP1, CAMSAP3, CAMTA2, CAPNS1, CAPZA2, CARM1, CARTPT, CASR, CASTOR1, CATSPER2, CATSPERD, CAV1, CBX3, CCDC13, CCDC136, CCL17, CCL2, CCL21, CCL25, CCNB1, CCNB2, CCND2, CCNE2, CCNT1, CCNY, CCR1, CCR4, CCR5, CD177, CD33, CD34, CD36, CD44, CD46, CD55, CD74, CDC14A, CDC20, CDC37, CDH1, CDK14, CDK16, CDK4, CDK5RAP3, CDK6, CDT1, CEACAM1, CEBPA, CEP120, CEP131, CEP57, CFAP161, CFAP206, CFAP410, CFAP70, CGB2, CHAMP1, CHD2, CHD7, CHKA, CHMP1B, CHMP4A, CHMP4B, CHMP4C, CHMP5, CHMP7, CHRAC1, CHRNB2, CHUK, CILK1, CINP, CIRBP, CKB, CKS1B, CLASP2, CLCF1, CLCN2, CLCN4, CLDN11, CLDN5, CLDN8, CLIC1, CLIC2, CLIC6, CLSTN1, CLSTN2, CLTC, CLU, CLUH, CMKLR1, CNGA2, CNGB1, CNOT9, CNP, CNR1, CNTN1, CNTNAP1, COA4, COG8, COL3A1, COL6A1, COLEC12, COTL1, COX6A1, CPD, CPEB2, CPEB4, CPNE1, CRABP2, CRB3, CREBL2, CRIPTO, CRKL, CRY2, CRYBA1, CRYZ, CSF1, CSF1R, CSNK1A1, CSNK1E, CSNK2A1, CSNK2B, CSRP1, CTBS, CTDNEP1, CTLA4, CTNNA1, CTNNB1, CTSA, CTSL, CTSZ, CUL5, CUX2, CX3CL1, CXCL10, CXCL12, CXXC1, CYB5B, CYBB, CYCS, CYLD, CYP1B1, CYP27B1, CYP2A13, CYP51A1, DAB1, DAB2IP, DAO, DAPK1, DAZ1, DBNL, DCAF13, DCDC2, DCP1B, DCTN4, DDB2, DDR1, DDR2, DDRGK1, DDX1, DDX3X, DEFB104B, DEGS1, DENND1A, DFFA, DGAT2, DHCR24, DHPS, DHX36, DHX57, DHX9, DIAPH1, DIAPH3, DIXDC1, DKC1, DKK1, DLD, DLG1, DLG2, DLL1, DLL4, DMBX1, DMC1, DNAAF1, DNAJA4, DNAL1, DNLZ, DNM1, DNM2, DNTTIP1, DOHH, DOT1L, DPF1, DRC3, DRD2, DRD3, DROSHA, DSEL, DTL, DTX3L, DUSP10, DUSP19, DUSP3, DUSP5, DYNC1LI2, E2F1, E2F6, E2F8, ECT2, EDA2R, EDN3, EDNRA, EEF1A1, EEF2K, EFEMP2, EFHC2, EFNA1, EFNA5, EFNB2, EGF, EIF2AK3, EIF2AK4, EIF4A3, EIF4E, EIF4E1B, ELANE, ELAVL4, ELN, ELOVL1, ENDOG, ENDOU, ENG, ENO3, ENPP3, ENPP4, EPGN, EPHA1, EPHB1, EPHB2, EPHB4, EPHB6, ERBB3, ERBIN, ERCC4, EREG, EVPL, EXOC3L1, EXOC7, EXT1, EZH2, F11R, F2RL1, FABP7, FAIM, FAM110A, FAM53B, FANCD2, FASTKD5, FBN1, FBXL2, FBXO31, FBXO7, FBXW8, FCGR2B, FEN1, FERMT2, FFAR4, FGD1, FGD5, FGF13, FGF19, FGF2, FGF20, FGF7, FGF9, FGFR2, FGFR3, FGFRL1, FGG, FHIT, FHOD3, FIG4, FKBP1A, FKBP1B, FLRT2, FMN1, FMR1, FNTA, FOLR3, FOXC1, FOXF1, FOXG1, FOXN4, FOXO3, FOXO4, FOXS1, FSHB, FZD2, FZD3, G3BP2, G6PD, GABARAPL1, GADD45A, GALE, GAS1, GAS6, GATA2, GATA3, GATA4, GCDH, GDF2, GDF5, GDF6, GDF7, GDNF, GDPD1, GEN1, GGT6, GH1, GH2, GHSR, GJA1, GJA3, GJD3, GLRA3, GLS, GLUL, GMFB, GNGT1, GOLGA7, GOLGA8G, GP1BB, GPC1, GPIHBP1, GPR143, GPR150, GPR15LG, GPR27, GPR35, GPR37L1, GPS2, GPX1, GPX7, GRB2, GRHPR, GRIA1, GRIN1, GRIN2A, GRIPAP1, GRM5, GRM6, GRM7, GSK3B, GSTK1, GSTP1, GTF2F1, GTSE1, H1-2, H2AB3, H2AC18, H2AC19, H2AC4, H2BC9, H3-4, H3C1, H3C11, H3C2, H4C1, HADHA, HAMP, HAP1, HAS2, HBP1, HCFC1, HDAC8, HEG1, HELQ, HEPH, HESX1, HGF, HGFAC, HIC1, HIPK2, HKDC1, HLA-A, HLA-DMB, HLA-DQB1, HLA-DRA, HLA-DRB4, HLA-G, HLCS, HMGA2, HMGCLL1, HMGCS1, HMX2, HNF4A, HNRNPH3, HNRNPU, HORMAD1, HOXA13, HOXD11, HPCA, HPN, HS2ST1, HSD17B11, HSD17B8, HSF1, HSPA1A, HSPA1B, HTR2C, HTR3A, HTR3B, HTR3E, HTR5A, HTRA2, HTT, ICAM1, ID4, IFI16, IFIT2, IFITM1, IFITM5, IFNA1, IFNA16, IFNB1, IFNG, IFT140, IFT20, IFT56, IGF1, IGF1R, IGF2, IGFBP2, IGFBP5, IL10, IL17A, IL1B, IL2, IL23A, IL26, IL2RG, IL3, IL31RA, IL33R, IL4, IL6R, IL6ST, IL7, INCENP, INO80, INPP5K, INSL3, INSL5, IPO4, IPO5, IQANK1, IQGAP1, IRS2, ISLR2, ITGA2B, ITGA4, ITGA5, ITGAV, ITGB1, ITGB1BP1, ITGB2, ITGB3, ITPR1, ITPR3, JAKMIP3, JPH4, JSRP1, KAT14, KCMF1, KCNA5, KCNA6, KCNC2, KCND3, KCNE1, KCNH6, KCNH7, KCNJ5, KCNQ1, KCNT2, KDM2B, KDM4A, KDM4C, KDR, KIAA0319L, KIF13B, KIF18A, KIF22, KIF26A, KIF3B, KIFC1, KLF4, KLF7, KLHL12, KLHL25, KLRD1, KLRK1, KMT5A, KMT5B, KPNA7, KRT28, KRT3, KRT32, KRTAP4-8, KYAT3, L1CAM, LAIR1, LAMA1, LAMA2, LAMP3, LAMTOR4, LARP4, LARS1, LCAT, LCE1C, LCE3E, LCK, LDHC, LDLRAD4, LEO1, LFNG, LGALS3, LHX2, LILRB1, LIME1, LIN52, LIPA, LMNA, LMNB1, LMO4, LMX1A, LOXL2, LPIN2, LRRC52, LRRC8E, LSM7, LYST, MAD2L1, MAG, MAGEA2B, MAN2A2, MANEA, MANF, MAP1B, MAP2, MAP3K12, MAP3K4, MAP3K7, MAPK14, MAPK7, MAPK8, MAPRE1, MAPT, MARK4, MAST3, MAT1A, MATR3, MAU2, MAVS, MBL2, MBTPS1, MCF2L, MCM7, MDK, MED1, MED8, MEF2C, MEN1, METAP1, METTL3, MEX3D, MFSD8, MGAT4D, MGST1, MICU3, MIF, MIX23, MKKS, MKRN1, MKRN2, MKS1, MLC1, MLH1, MLH3, MMP13, MMP14, MMP2, MMRN1, MMRN2, MOG, MPST, MRNIP, MRPL14, MRPS27, MS4A1, MT1B, MT1X, MTA1, MTF2, MTMR3, MTMR9, MTNR1B, MTOR, MTUS1, MYADM, MYD88, MYH14, MYH6, MYL2, N4BP2, NACC2, NARS2, NASP, NCAPD3, NCAPG2, NCAPH2, NCBP1, NCKAP1L, NCOA1, NCOA6, NCSTN, NDEL1, NDFIP1, NDST4, NDUFA7, NDUFA9, NDUFAF3, NDUFC2, NDUFS4, NDUFS5, NDUFS8, NEFL, NEGR1, NEIL3, NETO2, NEUROD1, NFATC2, NFKB1, NFKBIB, NGF, NGFR, NIBAN2, NKX2-1, NKX6-1, NLGN1, NLRP10, NLRP13, NME1, NNMT, NOC2L, NOD2, NOL6, NOP56, NOS3, NOX4, NPAS4, NPC1L1, NPHP4, NPHS1, NPR2, NPSR1, NR0B1, NRL, NRROS, NRXN1, NSG1, NSG2, NTF4, NTSR1, NUP153, NUP85, OBSL1, ONECUT1, OR10J5, OR2AG1, OR2F1, OR2T12, OR2T35, OR4C3, OR52B2, OR5C1, OR6C6, OR6Q1, OSBP, OSBP2, OSBPL8, OSM, OTOL1, OXSM, OXT, P2RX7, P2RY4, P2RY6, P3H1, PAEP, PAK2, PAN2, PAPOLA, PARD3, PARVA, PAX3, PAX8, PBK, PCDH17, PCDHGC5, PCF11, PCSK1, PCSK6, PCSK9, PDCD10, PDE4DIP, PDE5A, PDGFB, PDGFC, PDGFRB, PDPK1, PDX1, PEBP1, PEF1, PELI2, PER2, PERP, PFKM, PFN1, PGM3, PGM5, PHACTR1, PHETA1, PHF10, PHPT1, PICK1, PIF1, PIK3CA, PIK3CG, PIK3R1, PIK3R3, PIK3R4, PIM1, PITX2, PKD1, PKN1, PKP1, PKP4, PLA2G4A, PLA2G4D, PLA2G7, PLAU, PLD2, PLK1, PLOD3, PLPP2, PLPP6, PMF1, PNLDC1, PNP, POLDIP2, POLR2E, POM121L12, PPA2, PPAN, PPARA, PPARD, PPARG, PPARGC1B, PPEF2, PPFIA1, PPIAL4E, PPIP5K1, PPIP5K2, PPM1B, PPM1F, PPM1G, PPP1R15A, PPP2CB, PPP2R5B, PPP2R5E, PPP3CA, PPP5C, PQBP1, PRAG1, PRDX6, PRICKLE1, PRKACA, PRKAR1A, PRKCA, PRKCD, PRKCG, PRKCQ, PRKN, PRKX, PRLH, PRR7, PRSS2, PRSS22, PRXL2A, PSEN1, PSMA1, PSMA6, PSMB4, PSMB8, PSMB9, PSMD10, PSME2, PSMF1, PTAFR, PTCH1, PTGES2, PTGR2, PTGS2, PTN, PTPA, PTPN1, PTPN11, PTPN13, PTPN2, PTPN20, PTPRC, PTPRK, PTX3, PYGB, PYM1, QARS1, QPCTL, QRFPR, RAB11B, RAB17, RAB27B, RAB38, RAB3B, RAB3D, RAB41, RAB43, RAB5A, RAB5B, RAB9B, RABEP2, RAD21, RAE1, RAN, RANGAP1, RANGRF, RAPGEF2, RASA1, RBX1, RCE1, RDH10, REEP2, REG3A, REM1, REN, RFX3, RFX6, RGN, RGP1, RGS3, RHBDD1, RHOH, RHOT1, RIMS2, RIN2, RIPK1, RNASE2, RND2, RNF11, RNF113A, RNF13, RNF139, RNF19B, RNF31, ROBO4, ROCK1, ROPN1L, ROR2, RPL23A, RPL27, RPL37A, RPS19, RPS26, RPS27L, RPS3, RPS6KA5, RPS6KB1, RPSA, RRP1B, RS1, RUNX2, RYR3, S100A12, S100A14, S1PR1, S1PR2, SAP30, SAP30L, SASS6, SAV1, SBK1, SCN11A, SCN1A, SCN3B, SCNN1G, SDC2, SDC3, SDHAF3, SDHD, SEC16B, SEC23IP, SELENOS, SEM1, SEMA4A, SEMG1, SENP1, SERBP1, SERINC3, SERP2, SERPINA12, SERPINB3, SERPINB9, SERPINE2, SERPINF2, SERPING1, SETD2, SETD3, SETD5, SETD6, SF3B1, SFN, SGPL1, SH3BP1, SH3D19, SH3GLB1, SHC1, SHH, SHISA2, SHLD2, SHMT2, SHTN1, SIPA1L1, SIPA1L3, SIRPA, SIRT1, SIRT6, SKA1, SKP1, SLAMF8, SLC10A5, SLC11A1, SLC12A5, SLC16A2, SLC17A7, SLC18A1, SLC24A2, SLC25A12, SLC25A30, SLC26A5, SLC35C1, SLC37A3, SLC38A3, SLC3A2, SLC44A4, SLC4A3, SLC4A8, SLC5A6, SLC5A8, SLC5A9, SLC66A2, SLC6A11, SLC6A19, SLC6A2, SLC6A4, SLC7A6, SLC9A1, SLC9A8, SLC9B2, SLCO2A1, SLFN11, SLIT1, SMAD4, SMAD7, SMARCA4, SMARCB1, SMOC2, SMPD1, SMURF1, SMYD3, SNAPIN, SNRNP70, SNRPB, SNRPG, SORBS2, SOX2, SOX21, SOX3, SOX9, SP3, SPACA3, SPART, SPATA19, SPCS1, SPI1, SPIRE1, SPP1, SPPL3, SPRED3, SPTAN1, SQLE, SRC, SRI, ST6GALNAC4, STAB1, STAC2, STAP1, STAT3, STAU2, STC1, STC2, STIM1, STIM2, STING1, STK11, STOX2, STX17, STX1B, STX4, STX7, SUPT4H1, SUPT6H, SYAP1, SYF2, SYK, SYNJ1, SYNRG, SYT10, SYT17, SYT4, SYT9, TAAR1, TAF1, TAF10, TARS2, TAS2R46, TASOR, TBC1D1, TBC1D2, TBC1D23, TBK1, TBL1X, TBX5, TCF7L2, TENT4B, TERF1, TERF2IP, TERT, TESC, TET1, TEX101, TEX261, TFAP2A, TFAP2C, TFB2M, TFR2, TGFB3, TGIF1, TGM3, THBS3, THBS4, THOC3, THY1, TIAM1, TIAM2, TIFAB, TJP1, TLE3, TLR4, TLR9, TM9SF2, TMBIM6, TMC1, TMEM97, TMOD1, TMOD2, TMPRSS13, TMPRSS4, TNF, TNFAIP3, TNFRSF11A, TNFRSF14, TNFRSF18, TNFRSF1A, TNFSF10, TNIK, TNNI2, TNNT1, TNS2, TOGARAM1, TOMM20L, TOMM22, TOMM6, TP53I13, TP53INP2, TPD52, TPPP2, TPRA1, TPRN, TPT1, TPTE, TPTE2, TRAF4, TRIM54, TRIM61, TRPM2, TRPM7, TRPV3, TRPV4, TRRAP, TSEN54, TSPAN15, TSPO, TUBB2A, UBA52, UBB, UBE2D4, UBL5, UBQLN2, UBQLNL, UBTFL1, UCHL5, UCN, UGT3A2, UMOD, UQCRC1, UQCRC2, UQCRFS1, URB1, USP15, USP27X, UTP14A, VAMP8, VAPA, VASP, VAV1, VCAN, VENTX, VEZT, VIPAS39, VPS11, VPS25, VPS33A, VPS35, VPS39, VSIG4, VTCN1, WASL, WBP2, WDFY3, WDR74, WFDC1, WFIKKN1, WFIKKN2, WNK2, WNT1, WNT10A, WNT2, WNT3, WNT3A, WNT5A, XBP1, XCL1, XDH, YBEY, YBX1, YES1, YWHAE, YY1, ZAP70, ZBTB49, ZBTB7B, ZC3H4, ZDHHC15, ZFYVE27, ZNF296, ZNF354B, ZNF366, ZNF572, ZNF597, ZNF618, ZNF658, ZP4, ZYG11B
